Paper: PMC3837014
Gene lists read by software from the paper's tables and supplementary files (Rummagene). Names were converted to human gene symbols, whatever the organism studied; row order is not kept.

Column: pone.0079894.s003.xls-Sheet1-Gene_Symbol
Caption: whole human proteome available in SwissProt (20,328 sequences; SwissProt version 15.6) indicated 99 alpha-solenoids (**Table S3**)  Human protein sequences from SwissProt predicted to contain alpha-solenoids by ARD2. MC stands for Manual Classification.(XLS)  Click here for additional data file
Genes (109): AP1B1, AP1G1, AP1G2, AP2A1, AP2A2, AP2B1, AP3B1, AP3B2, AP3D1, AP4B1, AP4E1, ARMC10, ARMC3, ARMC8, ARVCF, ATR, BRAT1, BTAF1, CAND1, CAND2, CKAP5, CLASP1, CLASP2, COPB1, COPG1, COPG2, DNAAF5, DNAJC13, ECPAS, GCN1, GPRASP3, HEATR4, HEATR5A, HEATR5B, HEATR6, HEATR9, HSPBP1, IFRD1, INTS4, IPO11, IPO13, IPO4, IPO5, IPO8, IPO9, JUP, KPNA1, KPNA2, KPNA3, KPNA4, KPNA5, KPNA6, KPNA7, KPNB1, LRRK2, MMS19, MRO, MROH1, MROH2B, MROH6, MROH7, MTOR, NCAPD2, NCAPD3, NCAPG, NCAPG2, NIPBL, NOC3L, ODAD2, OR2Z1, PACS2, PDS5A, PDS5B, PIK3C2B, PIK3R4, PKP1, PPP2R1A, PPP2R1B, PPP4R1, PPP4R4, PRKDC, PSMD1, PSMD5, RANBP6, RAP1GDS1, RELCH, RIF1, RPTOR, RRP12, RSPH14, RTN4R, RTTN, SF3B1, SPAG6, STAG1, STAG2, STK36, SYMPK, TANGO6, TBCD, THADA, TNPO1, TNPO2, TOGARAM1, TOGARAM2, TRIP12, UNC45A, USO1, VWA5B2

Column: pone.0079894.s003.xls-Sheet3-Unnamed_3
Genes (12): AP1G1, AP4E1, ATR, JUP, MROH2B, NOC3L, PACS2, PKP1, RELCH, RIF1, SPAG6, THADA
